Source: Rummagene, which extracts columns of genes from supplementary tables. Genes are given as human symbols even where the study used another organism, and not in the table's order.

Genes (17): ABCA1, ANGPTL3, ANGPTL4, APOB, CETP, FADS1, GCKR, HMGCR, LCAT, LIPC, LIPG, LPL, MAFB, PCSK9, PLTP, TIMD4, TRIB1
Column: v1.xml-Table_1-Gene_of_Interest

Paper: PMC3472117
